Paper: PMC11490465
Source: Rummagene, which extracts columns of genes from supplementary tables. Genes are given as human symbols even where the study used another organism, and not in the table's order.

Column: 414_2024_3264_MOESM1_ESM.xlsx-Foglio1-Gene
Genes (42): ACTN2, AKAP9, ANK2, BAG3, CACNA1C, CACNA1H, CACNB2, CASQ2, COL3A1, DSG2, DSP, EMD, FBN1, FBN2, FHL2, FLNA, FLNC, HCN4, JPH2, KCNE1, KCNH2, KCNQ1, LAMA4, MYH11, MYH6, MYH7, MYL3, NEXN, NUP155, PDLIM3, PRKAG2, RYR2, SCN10A, SCN1B, SCN5A, SLC22A5, TGFBR3, TMPO, TRDN, TRIM63, TRPM4, TTN
